Paper: PMC5412695
Gene lists read by software from the paper's tables and supplementary files (Rummagene). Names were converted to human gene symbols, whatever the organism studied; row order is not kept.

Column: CN-15-260.nxml--Unnamed_1
Genes (5): LIMK1, BACE1, PHF6, CREB1, ARHGAP32
